Gene lists read by software from the paper's tables and supplementary files (Rummagene). Names were converted to human gene symbols, whatever the organism studied; row order is not kept.

Genes (14): BMP1, CADM1, CFB, CSN1S1, DCD, GALNT2, HBG1, INHBC, MPO, MYH7, PTGDS, RBP4, SLC38A10, SOD3
Column: v1.xml-Table_2-gene_name

Genes (10): AFP, APOA1, BMP1, C2, C4A, DCD, HP, RBP4, SLC38A10, TF
Column: v1.xml-Table_3-gene_name

Paper: PMC12288100
